Paper: PMC11770038 (part 1 of 2)
Source: Rummagene, which extracts columns of genes from supplementary tables. Genes are given as human symbols even where the study used another organism, and not in the table's order.

Column: Table1.xlsx-Supplementary_Table_1-Supplementary_Table_1_List_of_nonsynonymous_somatic_mutations_identified_from_whole-genome_sequencing_of_breast_angiosarcomas_AS-B; Table1.xlsx-Supplementary_Table_2-Supplementary_Table_2_A_comparison_between_the_non-synonymous_variants_found_in_in_our_AS-B_Ko_et_al_AS-HN_Loh_et_al_samples
Genes (47): PCM1, IRF6, UBR5, ATRX, LIFR, HIF1A, PPP2R1A, ABI1, NOTCH4, PCSK7, EML4, PRKACA, EPHB1, ANKRD26, CNBD1, ATR, KDR, POLE, KANSL1, MYH11, ARNT, GAB1, NISCH, TSC2, SMAD3, JAK2, PTCH1, USP8, FOXO1, NIPBL, SETD1A, HDAC7, FLT4, APOB, EZR, CAMTA1, PTPRC, CHD3, PLCG2, TPM3, SND1, XPC, SH2D1A, DNM2, CREB1, DHX9, CSMD3

Column: Table1.xlsx-Supplementary_Table_2-Unnamed_2
Genes (372): NAB2, FOXO1, ANKRD26, HOXB13, ERG, MECOM, INSR, CYLD, ARNT, ATXN2, AXL, DDR1, NOTCH2, KDR, PLCG1, MET, USP9X, RXRA, ACSL6, CTR9, PIK3R2, CNBP, WWP1, SLC1A2, ARID5A, RALGDS, DDR2, FGFR2, UPF1, SLFN11, IL6ST, NIN, DCC, BCL11A, CACNA1D, PPP2R2A, IL10, DPYD, NFKBIE, PRKDC, PTK7, STAT2, SMARCE1, SFPQ, FIP1L1, LRIG3, PDS5B, ATF7IP, WHR1, CD28, TP53, PAK5, LIFR, FOXF1, SLX4, MYB, MIB1, NUF2, CLTCL1, CUL4A, ZNF521, SLCO1B1, CHD2, ZNF133, ABCB1, DICER1, TTL, RAD50, TNK2, PTPRB, KIF5B, PASK, CYP19A1, NOTCH1, RPS6, MLLT10, STAG2, RAF1, BCOR, NIPBL, PTCH1, ARHGEF28, KLHL6, CTCF, TRRAP, DDX4, BCL9L, SH2B3, TRAF7, TET2, FBXW7, CDH11, WAS, ARID2, TAF15, SLC34A2, KEL, MAP2K2, TGFBR1, PTPRK, G6PD, BLM, HSP90AB1, CDK12, JAK2, OMD, MDM2, TSC2, NTRK3, NBN, ATP1A1, KMT2A, BCR, DDX5, TET1, XPC, NCOA1, PCM1, MAD2L2, APOB, NUP214, GRIN2A, KANSL1, RPS6KA3, PIK3R1, GNA11, AXIN1, ERC1, KIF1A, IRS1, PER1, MLF1, GLI1, PARP1, PMS1, FAT4, SMARCD1, PIK3CD, CDX2, LAMP1, KIT, CLTC, FLT1, SETD2, TAP1, XRCC2, RET, ATM, SETBP1, ERBB4, EPHA7, REST, EGFR, ZNF24, PRKACA, KRAS, ARHGAP35, ERCC3, NCOR2, CPS1, POLRMT, ZNF331, STAT3, CTNNB1, COL1A1, STAG3, RASA1, PIK3CA, KDM5A, TLE4, PDGFB, RAD54L, INPP5D, PGR, SUZ12, DHX15, CHD3, MAP3K9, ZNF217, INPP4B, HUWE1, HIRA, MYOD1, MLLT3, CDK8, PTPRT, SRSF3, EPHA5, PDE4DIP, ACVR1, MAML2, MYH11, ZFHX3, SMARCA2, MITF, B2M, TMPRSS2, FGFR4, TPM3, KAT6A, LRRK2, BRD4, ATRX, MSH2, STIL, NOTCH3, STRN, FOXL2, HOXA6, ALOX12B, EP300, ZMYM2, TRIP11, GOLGA5, IRF4, EPHA2, APC, SFRP4, ACSL3, FLYWCH1, KLK2, AURKA, IL7R, MKI67, ARID1B, MLLT1, RICTOR, AKT2, ALK, PC, DROSHA, CNTRL, RNF213, WT1, PMS2, FES, HOOK3, RPTOR, RELN, POT1, TERT, FYN, NCOA2, HSPH1, GSK3B, SLIT2, PPFIBP1, KSR2, SHQ1, ERCC5, PTK6, CHEK1, LRP1B, ARID5B, TP63, USP8, HIF1A, ZBTB16, LZTR1, STAT6, CTNNA1, GRIN2D, NOTCH4, CDC73, EPAS1, ANKRD11, PTPN1, KMT2D, XRCC1, FRK, NISCH, ASXL1, PIK3C3, POLQ, BRCA2, MUC16, CSMD3, SPEN, IKZF1, LARP4B, DIS3L2, E2F3, TSC1, ATXN3, TET3, NUP93, CHEK2, RHOH, EMSY, UBR5, SOX17, IRF1, EGF, BRSK1, NFE2L2, BCL9, PTPRS, ARHGEF12, VEGFA, SMARCA4, PTPRD, SETD1A, MLH1, TOP2A, PHF6, RABEP1, KDM2B, NSD1, TPR, CACNA1A, PPP1CB, FLT4, JAK1, NUP133, CMTR2, MRE11, MAPK1, FCRL4, CAD, LCP1, COL2A1, GLI2, HOXA10, TTK, MSH6, CBLC, TLR4, ARID1A, DMD, BRAF, CCDC6, ROBO1, NKX2-1, FNBP1, TEK, CDH1, MAP3K6, CNBD1, DDX3X, ZNF750, KTN1, MMP9, PIK3C2G, MPEG1, HSD3B1, NCOR1, HRAS, NUP98, MACF1, CUX1, MAP3K13, TP53BP1, HDAC4, FAT1, DDX10, KLF2, BUB1B, MGAM, ROS1, DEK, BCL2L11, FANCM, ARID4A, PPM1D, CUL1, CHD8, DNMT3A, AFF3, KMT2C, ETAA1, PLK2, PTPN13

Column: Table1.xlsx-Supplementary_Table_2-Unnamed_9
Genes (27): HIF1A, KDR, MYH11, FOXO1, ATRX, PTCH1, TPM3, TSC2, KANSL1, FLT4, JAK2, CHD3, UBR5, CNBD1, CSMD3, SETD1A, NIPBL, NISCH, LIFR, ARNT, PCM1, NOTCH4, APOB, PRKACA, USP8, ANKRD26, XPC

Column: Table1.xlsx-Supplementary_Table_3-Unnamed_3
Genes (11): PIK3CA, CHEK2, ERCC4, NDUFS5, FLT4, ABL1, TP53, ACSL6, AKT1, PAX3, PTPN11

Column: Table1.xlsx-Supplementary_Table_3-Unnamed_4
Genes (13): KMT2D, TP53, NRAS, PLCG1, RNF214, ALK, RASA1, NOTCH2, AKAP9, FLT4, KDR, ABL2, HNF1A

Column: Table1.xlsx-Supplementary_Table_3-Unnamed_5
Genes (12): KCNMA1, ASXL1, PTPRB, KMT2D, HRAS, TP53, ACKR3, ERBB4, AKT3, AMER1, SLC22A15, PIK3CA

Column: Table1.xlsx-Supplementary_Table_3-Unnamed_6
Genes (13): ICOSLG, FLT4, ALDH2, ATRX, BCR, SF3B4, POT1, APC, RAC1, ATM, KMT2D, PLOD1, ACSL3

Column: Table1.xlsx-Supplementary_Table_3-Unnamed_7
Genes (13): PTPRB, HRAS, NOTCH1, ACVR1, AR, TP53, ANK1, NF1, MDC1, JAK3, CDKN2A, NRAS, OR2M3

Column: Table1.xlsx-Supplementary_Table_3-Unnamed_8
Genes (12): RYR2, ACVR1B, NF1, STK26, DNAH6, ATRX, ARID1A, FOXO1, KRAS, BCOR, ARAF, TGFBR2

Column: Table1.xlsx-Supplementary_Table_3-Unnamed_9
Genes (13): ARAF, APC, FLT4, ARF4, ACVR2A, ZEB2, MED12, BRAF, NOTCH4, NOTCH1, ARHGAP5, TCF3, ASXL1

Column: Table1.xlsx-Supplementary_Table_3-Unnamed_10
Genes (12): MYO3B, CDK8, ATM, ZBTB48, PTEN, HRAS, AFDN, NF1, ERCC5, ARHGEF10, ASXL1, CCNE1

Column: Table1.xlsx-Supplementary_Table_3-Unnamed_11
Genes (13): ERBB3, TCAIM, ARHGEF10L, LRP2, KDM6A, CCT6B, AFF1, PIK3CA, TAP1, NTRK2, KDR, NF1, ATRX

Column: Table1.xlsx-Supplementary_Table_3-Unnamed_12
Genes (13): NF1, AXIN1, ERBB4, AFF3, CD36, EPHB4, MITF, NSD1, KMT2B, ZRSR2, MGA, ASPM, NAA50

Column: Table1.xlsx-Supplementary_Table_3-Unnamed_13
Genes (12): OR7D2, ARID5B, BAP1, ASXL2, EPHA5, ABRAXAS1, LIPH, MUTYH, ANKRD11, RBM10, AFF4, MAP3K6

Column: Table1.xlsx-Supplementary_Table_3-Unnamed_14
Genes (11): BCL2, BRAF, AKT1, ARID2, FOXO1, MAGEE1, IRS2, KDR, ZNF217, BAZ1A, SLC49A3

Column: Table1.xlsx-Supplementary_Table_3-Unnamed_15
Genes (11): FANCC, MALT1, MAGI2, KEL, ADAMTS16, AKT2, TMEM232, BCOR, BRIP1, BCL2L12, TRRAP

Column: Table1.xlsx-Supplementary_Table_3-Unnamed_16
Genes (11): H3C4, CTNNA1, BCLAF1, ARID1A, CHD9, BRAF, ALK, MGA, GZMA, TET1, GYG1

Column: Table1.xlsx-Supplementary_Table_3-Unnamed_17
Genes (11): NF1, AMER1, ZNF474, FAT1, RET, SRGAP1, MUC7, PIK3C2G, BRCA1, BIRC6, ERBB3

Column: Table1.xlsx-Supplementary_Table_3-Unnamed_18
Genes (10): MDC1, BMP5, BRCA2, NBEA, FANCF, BRAF, ZNF318, APC, SPDYE3, NOTCH3

Column: Table1.xlsx-Supplementary_Table_3-Unnamed_19
Genes (11): TRRAP, FLT3, APOBEC3B, INHA, ICOSLG, CARD11, SLC26A7, BTG2, SETD2, GIMAP6, FANCI

Column: Table1.xlsx-Supplementary_Table_3-Unnamed_20
Genes (11): APBA1, CBL, BRD4, KEAP1, FAM13B, AR, PIERCE2, FAF1, CTCF, NFAT5, MSH6

Column: Table1.xlsx-Supplementary_Table_3-Unnamed_21
Genes (11): ABAT, PIK3R1, ERCC6, CASP3, MTOR, ARHGAP26, BRCA2, APC, TET2, CDC73, HECTD4

Column: Table1.xlsx-Supplementary_Table_3-Unnamed_22
Genes (11): XPO1, ZBTB7A, CDH1, ESCO2, ARHGAP35, CASP9, PHYHIPL, CCNE1, BRCA2, ABCA13, NBN

Column: Table1.xlsx-Supplementary_Table_3-Unnamed_23
Genes (10): PBRM1, CDKN2A, CBLC, PPP2R1A, EP300, ANK3, NT5C2, ZNF19, ARHGEF12, HRAS

Column: Table1.xlsx-Supplementary_Table_3-Unnamed_24
Genes (10): RPTOR, KDR, IKBKE, F2, CEBPA, ARID1A, LRATD1, CCNC, PSD, SH2B3

Column: Table1.xlsx-Supplementary_Table_3-Unnamed_25
Genes (10): NCOR1, AMOT, LPAR5, ARID1B, CCR4, CIC, STK11, KDM6A, BBC3, CEP85L

Column: Table1.xlsx-Supplementary_Table_3-Unnamed_26
Genes (10): DNM1L, COL24A1, RPTOR, CDK12, ZSCAN4, CREBBP, PPP2R1A, ARID2, EPHA5, CCR7

Column: Table1.xlsx-Supplementary_Table_3-Unnamed_27
Genes (10): OR10AD1, FASN, PBRM1, IDH1, CTNNB1, CD209, CHEK2, ABCB4, ARNT, TNFAIP3

Column: Table1.xlsx-Supplementary_Table_3-Unnamed_28
Genes (10): DAXX, CD28, STAT6, MYOD1, TSC2, GRIN2A, FAT1, AR, ASPSCR1, VHL

Column: Table1.xlsx-Supplementary_Table_3-Unnamed_29
Genes (10): KDM6A, PARN, CDH10, DNMT3A, TET1, ATR, PIK3R2, PLCH1, ASXL1, TRIOBP

Column: Table1.xlsx-Supplementary_Table_3-Unnamed_30
Genes (10): POLD1, EGFR, ATF1, TSC1, BRCA1, SMAD2, PHKB, F5, SULT1C2, CDH17

Column: Table1.xlsx-Supplementary_Table_3-Unnamed_31
Genes (10): EP300, ARID1B, CDKN1A, PIP4P2, LRRC7, C17orf107, ATIC, RASA1, FBXW7, CREBBP

Column: Table1.xlsx-Supplementary_Table_3-Unnamed_32
Genes (10): ADAM29, RASA1, CEP89, SLX4, RARA, ERBB2, PTCH1, FLCN, ATM, EGFR

Column: Table1.xlsx-Supplementary_Table_3-Unnamed_33
Genes (10): STK40, MED24, ATP1A1, ERCC3, RAF1, GPR68, CHD2, ATRX, EZH2, COL11A1

Column: Table1.xlsx-Supplementary_Table_3-Unnamed_34
Genes (9): CHIC2, KAT6A, FBXW7, SLC16A9, DCAF12L1, NOTCH2, DNMT3A, ATP2B3, DLX3

Column: Table1.xlsx-Supplementary_Table_3-Unnamed_35
Genes (9): CHST11, AMER1, KMT2D, PGR, RNFT1, ATR, FGFR2, PTGS2, FANCA

Column: Table1.xlsx-Supplementary_Table_3-Unnamed_36
Genes (9): FGFR3, PIK3C3, MAX, KIF19, TET2, NRAS, CLP1, TUBGCP2, ATRX

Column: Table1.xlsx-Supplementary_Table_3-Unnamed_37
Genes (9): FLT3, CD300E, CNBD1, DMD, PTPN11, NOTCH4, AXIN1, ABRAXAS1, CYP2C19

Column: Table1.xlsx-Supplementary_Table_3-Unnamed_38
Genes (9): ZNF224, MDN1, SDHA, SBNO2, ACVR1, CNTNAP2, KMT2C, FOXL2, AXIN2

Column: Table1.xlsx-Supplementary_Table_3-Unnamed_39
Genes (9): GATA3, EVC2, COL3A1, LRRK2, PASK, ARID1B, B2M, PIK3R1, SHFL

Column: Table1.xlsx-Supplementary_Table_3-Unnamed_40
Genes (9): CBL, CD276, BAP1, SULF1, VPS13B, GNA11, PGLYRP2, COX6C, MTOR

Column: Table1.xlsx-Supplementary_Table_3-Unnamed_41
Genes (9): IL1RAPL2, ZBTB32, GNAQ, H1-3, ITGA2B, AURKB, CPEB3, CUX1, BARD1

Column: Table1.xlsx-Supplementary_Table_3-Unnamed_42
Genes (9): PPM1E, CPS1, FNTA, FGF2, BAX, GRIN2D, NRAS, CRNKL1, GNAS

Column: Table1.xlsx-Supplementary_Table_3-Unnamed_43
Genes (9): GATA1, HNF1A, TNR, FANCD2, GNA11, CSF1R, XRN2, CCDC85A, BCL10

Column: Table1.xlsx-Supplementary_Table_3-Unnamed_44
Genes (9): SRSF2, EIF3H, CSMD3, MAP3K1, FAAH2, BCL11A, IGF1R, ANKRD49, HRAS

Column: Table1.xlsx-Supplementary_Table_3-Unnamed_45
Genes (8): TCF3, CCDC102B, HTR2C, CTNNA1, BCL11B, INSR, IDH1, MTOR

Column: Table1.xlsx-Supplementary_Table_3-Unnamed_46
Genes (9): IDH2, KDM5C, CTNNA2, DCAF12L1, ECT2L, BCL2, TP53, ASXL1, KMT2E

Column: Table1.xlsx-Supplementary_Table_3-Unnamed_47
Genes (8): FAT1, L1CAM, BCL3, CTNND1, JAK1, KMT2D, EPB42, MAP3K1

Column: Table1.xlsx-Supplementary_Table_3-Unnamed_48
Genes (7): BCL6, ATM, DNASE1L1, DNMT1, ZBTB3, JAK2, CTNND2

Column: Table1.xlsx-Supplementary_Table_3-Unnamed_49
Genes (8): BCL7A, NBN, NF2, FLG, CUL3, NDUFAF5, JAK3, ANKRD11

Column: Table1.xlsx-Supplementary_Table_3-Unnamed_50
Genes (8): KDM5C, BOD1L1, NRG1, IL24, BCL9, FGFR3, LCE1F, CYP2C8

Column: Table1.xlsx-Supplementary_Table_3-Unnamed_51
Genes (8): ACAT2, ATR, BCL9L, VSIG8, PIK3C2B, KDM6A, KIF14, CYSLTR2

Column: Table1.xlsx-Supplementary_Table_3-Unnamed_52
Genes (7): BBS9, PIK3CG, UGT3A2, BCOR, DCAF12L2, UHMK1, KIT

Column: Table1.xlsx-Supplementary_Table_3-Unnamed_53
Genes (7): PRKN, KMT2D, DCC, KLHL1, F5, ZBTB18, BCORL1

Column: Table1.xlsx-Supplementary_Table_3-Unnamed_54
Genes (7): DGCR8, CCDC18, KRAS, GPATCH2, BCR, SH2B3, BUB1B

Column: Table1.xlsx-Supplementary_Table_3-Unnamed_55
Genes (7): QPCT, RITA1, SPTA1, TMEM254, ECT2L, BIRC3, MAP2K1

Column: Table1.xlsx-Supplementary_Table_3-Unnamed_56
Genes (7): GON4L, TBX3, ZNF93, SLC3A1, MAP3K1, BLM, EED

Column: Table1.xlsx-Supplementary_Table_3-Unnamed_57
Genes (7): MAP3K10, TP63, EIF1AX, PREPL, MED12, BMPR1A, CLTRN

Column: Table1.xlsx-Supplementary_Table_3-Unnamed_58
Genes (7): ELF3, CALD1, CNTNAP3, MEN1, PRKCE, BRAF, AURKA

Column: Table1.xlsx-Supplementary_Table_3-Unnamed_59
Genes (7): MET, CCT7, DEAF1, ELN, DIDO1, BRCA1, CHD4

Column: Table1.xlsx-Supplementary_Table_3-Unnamed_60
Genes (7): SUCLG1, BRCA2, NGRN, DICER1, RBM27, MLH1, EPHA3

Column: Table1.xlsx-Supplementary_Table_3-Unnamed_61
Genes (7): DNAJB1, MPL, ADAMTS2, NXPH2, EPHA7, BRD3, CHD9

Column: Table1.xlsx-Supplementary_Table_3-Unnamed_62
Genes (7): GJA1, TTN, BOK, MSH2, FADD, BRD4, DNMT3A

Column: Table1.xlsx-Supplementary_Table_3-Unnamed_63
Genes (7): FAM131B, FAM171B, MSH6, SCRIB, DGCR2, BRIP1, EPHB1

Column: Table1.xlsx-Supplementary_Table_3-Unnamed_64
Genes (7): DNAH10, UNC80, BTG1, FGF23, CHUK, MYD88, FAM135B

Column: Table1.xlsx-Supplementary_Table_3-Unnamed_65
Genes (7): NF1, PLK1, VWC2L, KRTAP19-7, FAM47C, GLI1, BTK

Column: Table1.xlsx-Supplementary_Table_3-Unnamed_66
Genes (7): SOS2, NF2, ZFAND2B, FAT3, ADAMTSL3, GNAS, BUB1B

Column: Table1.xlsx-Supplementary_Table_3-Unnamed_67
Genes (7): FBLN2, CACNA1D, PRSS36, IGF1R, NFE2L2, KIAA1210, FBXO36

Column: Table1.xlsx-Supplementary_Table_3-Unnamed_68
Genes (7): NOTCH1, LYN, FKRP, DCLK3, FEN1, COQ8A, CALR

Column: Table1.xlsx-Supplementary_Table_3-Unnamed_69
Genes (7): CAMTA1, KCNJ12, MEF2B, FKBP9, XYLB, NOTCH2, POGLUT2

Column: Table1.xlsx-Supplementary_Table_3-Unnamed_70
Genes (7): NOTCH3, CANT1, NPM1, RIMS2, FLNA, KCNIP2, RTP3

Column: Table1.xlsx-Supplementary_Table_3-Unnamed_71
Genes (7): MTOR, NRAS, CARD11, NUP93, NPRL2, FNBP1, FGF7

Column: Table1.xlsx-Supplementary_Table_3-Unnamed_72
Genes (7): FOXR1, TTC21A, OBSL1, ASXL1, PAX5, KBTBD8, CARS1

Column: Table1.xlsx-Supplementary_Table_3-Unnamed_73
Genes (7): PBRM1, DZIP1L, PGR, GLI1, ZNF615, PNRC1, CASP8

Column: Table1.xlsx-Supplementary_Table_3-Unnamed_74
Genes (7): GMPS, CBFA2T3, PTPN7, ZIC1, DGKI, POLD1, PDGFRA

Column: Table1.xlsx-Supplementary_Table_3-Unnamed_75
Genes (7): PLD1, MKI67, CBFB, PIK3CA, GOLPH3, CCDC27, PTCH1

Column: Table1.xlsx-Supplementary_Table_3-Unnamed_76
Genes (7): STAT5A, CBL, GPC5, EIF4G1, RAD51AP2, CCDC102B, PIK3R1

Column: Table1.xlsx-Supplementary_Table_3-Unnamed_77
Genes (7): GRM3, ZBTB7A, CBLB, EPHA5, C4orf50, PPP2R1A, PLXNA1

Column: Table1.xlsx-Supplementary_Table_3-Unnamed_78
Genes (6): ALG1, CCDC6, GSK3B, PGM2, PRDM1, NEB

Column: Table1.xlsx-Supplementary_Table_3-Unnamed_79
Genes (6): GTF2I, CATSPER2, PSG6, PTCH1, NSUN7, CCNB1IP1

Column: Table1.xlsx-Supplementary_Table_3-Unnamed_80
Genes (5): HECTD1, CCND1, ATP10D, TLN2, PTEN

Column: Table1.xlsx-Supplementary_Table_3-Unnamed_81
Genes (6): PTPN11, HMCN1, CCND2, TLN1, ID3, HPSE

Column: Table1.xlsx-Supplementary_Table_3-Unnamed_82
Genes (6): ARHGAP24, IGF2BP2, RB1, CCND3, METTL3, TP53

Column: Table1.xlsx-Supplementary_Table_3-Unnamed_83
Genes (6): ZNHIT6, ISX, RET, CCNE1, MED12L, QRFPR

Column: Table1.xlsx-Supplementary_Table_3-Unnamed_84
Genes (6): RNF43, ITGAV, TBC1D9, CD274, MAP7, CMYA5

Column: Table1.xlsx-Supplementary_Table_3-Unnamed_85
Genes (6): CD74, JAZF1, HSPBAP1, MAGEC1, SETD2, SMARCA5

Column: Table1.xlsx-Supplementary_Table_3-Unnamed_86
Genes (5): TP53BP1, KAT7, SF3B1, CD79A, TENM1

Column: Table1.xlsx-Supplementary_Table_3-Unnamed_87
Genes (6): N4BP3, RYR3, CD79B, PRDM9, KIAA1549, SMAD2

Column: Table1.xlsx-Supplementary_Table_3-Unnamed_88
Genes (6): SMAD4, KNSTRN, CDC73, HSPA12B, CDH9, ROBO1

Column: Table1.xlsx-Supplementary_Table_3-Unnamed_89
Genes (6): C6, CDH1, XPO5, STAG2, LARP4B, SMARCA4

Column: Table1.xlsx-Supplementary_Table_3-Unnamed_90
Genes (6): CDK7, LCP1, PARP6, CDH11, SMARCB1, SLC22A8

Column: Table1.xlsx-Supplementary_Table_3-Unnamed_91
Genes (6): PRAG1, SMO, CARTPT, TENM1, CDK12, LEPROTL1

Column: Table1.xlsx-Supplementary_Table_3-Unnamed_92
Genes (6): LHFPL6, SVEP1, CDK4, SOCS1, BARHL2, VCAN

Column: Table1.xlsx-Supplementary_Table_3-Unnamed_93
Genes (6): TNXB, LSM14A, FANCD2, CDK6, PCDHA12, SPOP

Column: Table1.xlsx-Supplementary_Table_3-Unnamed_94
Genes (6): LYN, PCDHB16, STAG2, CDKN1B, EP400, GPC6

Column: Table1.xlsx-Supplementary_Table_3-Unnamed_95
Genes (6): MACC1, HUWE1, CDKN2A, STK11, DNAJC13, GRIA1

Column: Table1.xlsx-Supplementary_Table_3-Unnamed_96
Genes (5): PLEKHA4, TET2, CDKN2C, MEGF11, DOCK2

Column: Table1.xlsx-Supplementary_Table_3-Unnamed_97
Genes (6): TNFAIP3, MEGF8, GRK6, MB21D2, CDX2, LRRTM4

Column: Table1.xlsx-Supplementary_Table_3-Unnamed_98
Genes (5): MGAT4B, MARCHF10, TP53, USP15, CEBPA

Column: Table1.xlsx-Supplementary_Table_3-Unnamed_99
Genes (6): CHCHD7, PALM3, H2BC14, MGMT, CELSR2, TSC1

Column: Table1.xlsx-Supplementary_Table_3-Unnamed_100
Genes (6): ERBB4, MNX1, U2AF1, PRRC2A, BMPER, CHD4

Column: Table1.xlsx-Supplementary_Table_3-Unnamed_101
Genes (6): TFRC, VHL, MUC16, SPDEF, CHEK2, WWC3

Column: Table1.xlsx-Supplementary_Table_3-Unnamed_102
Genes (6): WT1, CIC, RGS7, ZNF292, MUC4, DNAH8

Column: Table1.xlsx-Supplementary_Table_3-Unnamed_103
Genes (6): AKT2, CIITA, ITSN1, GCM1, MUC6, EPDR1

Column: Table1.xlsx-Supplementary_Table_3-Unnamed_104
Genes (6): ARID2, CLIP1, N4BP2, TMX4, COL12A1, TESK1

Column: Table1.xlsx-Supplementary_Table_3-Unnamed_105
Genes (6): LAMA2, ATR, CLTC, COL4A2, NACA, TMEM97

Column: Table1.xlsx-Supplementary_Table_3-Unnamed_106
Genes (6): B2M, CLTCL1, NBEA, ZFYVE26, AFDN, LPA

Column: Table1.xlsx-Supplementary_Table_3-Unnamed_107
Genes (6): BARD1, CNBP, NXPH1, FBN3, NCKIPSD, LSM11

Column: Table1.xlsx-Supplementary_Table_3-Unnamed_108
Genes (6): CAPNS1, CNOT3, BCL6, ZFP36L2, DDC, NR2F2

Column: Table1.xlsx-Supplementary_Table_3-Unnamed_109
Genes (6): DPYSL2, CDH26, BRD4, ARPC1B, CNTRL, NTHL1

Column: Table1.xlsx-Supplementary_Table_3-Unnamed_110
Genes (6): BRIP1, COL1A1, VSTM1, ANKZF1, OMD, ZBED8L

Column: Table1.xlsx-Supplementary_Table_3-Unnamed_111
Genes (6): FGF21, TES, ZNF19, COL2A1, PABPC1, BTK
